Paper: PMC4624949
Gene lists read by software from the paper's tables and supplementary files (Rummagene). Names were converted to human gene symbols, whatever the organism studied; row order is not kept.

Column: pone.0141294.s004.xlsx-S4_Table-S4_Table_Preeclampsia-associated_genes_n_376_identified_through_literature_search
Caption: we identified a total of 376 genes suspected to play a role in preeclampsia (**S4 Table**)  Preeclampsia-associated genes (n = 376) identified through literature search.(XLSX)  Click here for additional data file
Genes (374): SLC43A1, KLF9, BACE2, IL17C, CALCOCO1, INHBA, KYNU, MYC, MYO10, PTPRD, CDC7, DNAJB11, PRRX1, DNMT3A, TMEM97, NCAPD3, CYP2E1, ADAM10, ATP6V1A, PRRG1, BNIP2, PDE4B, CYP26A1, NETO2, PTPN1, SPOCD1, CAND1, TNC, RAMP1, FBXO32, PLCG1, CHN2, CPA1, TNF, THBS1, CXCR4, CBFB, MFSD2A, CLDN8, FOXN4, NPPA, SPINT1, B2M, DPYSL3, MSR1, PSEN1, GALNT18, NRARP, TMEM140, MXRA5, NGF, SLC19A1, GPC2, TMED5, PIGN, FHL1, KDR, EGLN3, TLR3, EIF2AK3, GSTP1, CDH13, C3AR1, MET, CXCR6, ARHGEF16, NAA16, LMF1, BORA, HIF1A, CYP2J2, CENPM, LMO3, ENG, EGLN2, ITPR1, ASPN, TPR, GCNT1, SLC39A10, HPRT1, TAC1, F5, NUCB2, ACACB, CDO1, HES1, SEC24D, ACOX1, PPP3CB, APOH, KRT23, DLX5, CLCN6, CD36, NFKBIA, PDE1B, SEMA5A, GSTA2, ATP2A3, MSRB3, CDH17, LRIG3, OGG1, OSBPL11, MMP1, SMOX, SERPINB9, EGFR, NCS1, DAAM2, ZBTB41, ROCK2, LDLR, BMI1, ADGRL1, RHOA, CFH, SYNCRIP, HMOX2, PDLIM3, SDF2, SEC23B, RARRES2, RMC1, GUCY1A1, IFITM2, DSC2, AGT, OLFML2B, CYB5R3, TRAM1, PTX3, SHTN1, TEF, HSPB2, SNCA, BRAF, STARD5, ALDH3A2, HMOX1, CAT, KREMEN1, MMP9, ABCF2, CRABP1, ADGRF5, SMARCC2, SPARCL1, COL1A1, MME, LDHA, DNAJC3, BDKRB2, MAN1C1, SCG2, THBS2, NOX4, TESK2, CALB1, TPBG, CROT, ORAI1, ATP2B4, NSD3, ALKBH3, MSMO1, MUS81, GDA, TTK, RAB1A, HCLS1, FAF2, NOTCH3, SEMA4A, GNAI3, AQP3, NFKB1, ABLIM1, SRPRB, SCN4B, FZD4, XBP1, S100B, GSTA3, LEP, SLIT3, HPSE, TACC1, TNFRSF4, ITPKB, AMD1, CADM3, APMAP, KCNQ1, MLLT1, C4orf33, ATP6AP2, FAXDC2, MGP, SHANK3, NDRG1, VEGFA, DNAJB6, KLHL5, ATF6, CPT2, NR3C2, PIK3R1, ATP2B1, SERPINE1, EDN1, ACE, F13A1, RNF19B, SELP, CCL4, TMX1, CYB5B, TM9SF2, C1S, STOX1, ADIPOR1, HPGD, CXCL8, ADM, AGER, YBX3, CYBB, LTBP3, FNDC3B, ATP2C1, SIAH2, COL12A1, KCTD15, APP, APOE, SIAH1, NOS3, ADIPOR2, CXCL13, PGF, PRG2, CBX7, USP25, APOBEC3B, EFNB2, INMT, TMEM129, GSN, VDAC3, SELENBP1, FOXC1, PAFAH1B1, ZNF423, LRIG1, CALCA, NFATC4, ROCK1, KLF5, TGFB1I1, VEGFB, SKIL, FBP1, CCDC74A, LTA, SOD1, SRPX, SERPINA3, FNDC1, SERPINI1, TRAPPC10, ZBTB16, DCAF8, AP2A1, LIG1, HAGH, TMOD1, CCN1, RPL27, MMP28, EGFL7, CCDC81, IL15, HOXD10, SLCO4C1, GDF15, DBP, PLAT, DNAJB9, DENND2D, NTRK3, C1GALT1, IL1B, ADAM17, HOXA4, S100A9, RYR1, CCL3, SLITRK4, CLDN23, TBP, PGC, ACTG2, RYR2, TGFB1, TCF21, NOS2, MBD5, ADCY6, ILK, AGTR1, NKRF, PPM1F, CCDC117, NOTCH4, NDFIP2, EPHB4, PUM3, CRYZL1, BACE1, S100P, TC2N, CYP11A1, SETDB1, CBX4, TNFRSF1A, CYRIA, ACOX2, FOXL2, ATP2A2, PMEPA1, NOD1, SLC39A8, ANGPTL2, VEGFC, SLC24A2, SNTB1, MUC1, PMP22, IL1RN, SPARC, PLA2G2A, CRH, ANKRD55, NANS, H2BC21, PTGIS, MTHFS, IFITM1, SGCD, PTP4A2, CALCRL, CDKN1A, KLF15, IL10, COL16A1, SP3, PSEN2, SLC33A1, PRRT2, ALG8, SALL2, SLC1A5, PLA2G7, ITPR2, FLT1, NFIX, FMO2, IL6ST, CD4, DEPP1, GAPDH, MAOA

Column: pone.0141294.s002.xlsx-S2_Table-Unnamed_1
Caption: to a single gene, these probes represented 617 differentially methylated genes (DMGs) (Table 2, **S2 Table**)  Table of differentially methylated probes (DMPs) (n = 989).(XLSX)  Click here for additional data file
Genes (591): VWF, KCNA6, BACH2, CDKN1A, CDH23, USP31, CDA, PDIA5, ETV5, CNDP2, GNA12, ARG2, ADGRA1, GATA4, ARL15, ABCB9, TMEM132C, PKIG, PALLD, TRIM52, PTPN14, ZMYND8, RUNX2, NFIA, MTA1, BCCIP, BAK1, TGFB3, TMEM254, MPHOSPH8, RASD1, BORCS7, DPEP2, DPPA4, NDC80, ZSWIM4, CYB5R5, SLC27A3, FBLIM1, TMEM245, ZAR1, SKIDA1, SLC35G6, HDAC4, RPL22, HSPA8, SLC2A9, DLX5, TBC1D10B, PEDS1, AGAP3, MYCBPAP, TRIM14, WDR27, AIPL1, BCL2L15, NRROS, CRISPLD2, NHSL3, SH3PXD2A, SLC2A1, LMO4, SLC25A41, ZNF692, ACHE, NPTX1, CLMP, CRYGN, RUNX3, HOXB3, RNF157, SERPINC1, CACNA2D2, ADGRA3, UBR4, TEAD1, PLEKHG3, SDK2, MR1, ENTPD5, NEFH, RNF170, CPA5, LRP5, CIMAP1B, ZFYVE21, PIAS3, HOXA3, GXYLT1, FBXL7, PDLIM4, LYPD6, RAPGEF2, SELENOP, RAB31, BCL9, RAB43, MYOF, VPS37C, PHLDB1, TMEM123, NHERF2, FBXO34, SNX7, PSMB9, HES4, PA2G4, ERG, BNIP2, RNF213, PARP10, CALD1, PDE7B, HTR1D, DIS3L2, UPP1, KLK10, MC1R, WWC1, EDARADD, TREM2, RASGRP3, SYS1, PARP1, NFIL3, RNASEH2C, NISCH, PRDM16, PRTN3, HMGXB3, IYD, TNFRSF21, PRRX1, SLC35D1, BLCAP, CD163L1, ANP32A, TMPRSS6, MROH7, ZBTB20, NXF2B, ITIH1, CUTA, CCM2, TRAM2, KRTAP13-3, COL4A1, SLC39A2, CLTA, PRDM10, ZNF202, MROH6, MMP20, ERCC6, NEURL1B, TOP3A, SCARB1, FOXP2, LOXL3, DPP10, SMIM14, SLX4, SDHAF2, PHETA2, ALOX15B, TRAF5, CDKN1C, SCHIP1, CADM2, MUSK, PAFAH2, TANC1, NHERF1, PPT2, LIX1, MACROD1, DEPDC5, DUT, METTL26, TENM2, GARRE1, LRMDA, PAPLN, FGGY, ZNF830, CA4, PLEKHG2, ERRFI1, GNG7, LTBP3, MAD2L1, SLC25A47, PARVA, PRDM6, CCDC88B, SLC35F1, TBC1D14, C8orf58, RSPO2, RERE, CUX1, GPD1L, SUSD6, WLS, SEMA4C, KDM4B, PBX1, MIB2, ALDH1A3, COX10, ACSL6, CPT2, RAB11A, DGKI, RNF2, LMCD1, CCDC106, DIDO1, CHRDL2, ACSF3, N4BP2L1, PPFIBP2, INPP4A, FAM91A1, SYN3, VGLL4, RPTOR, CHAF1B, BMAL2, INF2, PPARG, ANO6, RBM20, ZNF575, KRT73, TMEM131L, DTNBP1, RRBP1, AGTRAP, OR8B4, RYBP, MXRA7, PRKRA, OR1I1, SAPCD1, UBC, UNC119B, NAGLU, ZFP64, TBCD, C1QL2, CRACR2B, CYRIA, SERTAD3, TMEM25, KCNH1, FAHD2B, MLX, BMP7, PITX2, ZNF395, LCTL, DHRS4L2, BICDL2, PDGFRL, SMAD3, MAPK8, MARK1, MLLT10, HHAT, ATP5PD, OXTR, SPTB, GSTM2, ADARB2, LRRN2, LAMA5, NCK1, TNPO1, ARMC2, FN1, CFAP65, PRKCZ, SH2D6, CNIH2, PARP9, TMEM129, CELF2, VIT, SMARCC2, LDHA, WIPF1, SYT2, CDCA7L, KRT8, TSPAN4, PRXL2A, BRSK1, TUBGCP2, MAML2, FBXL19, EHD4, PIK3C2B, LRRC25, ATAD3C, COLEC12, FCMR, ZCCHC14, AKAP19, FADS2, NDUFB8, RAP2A, ETS2, UBE2E1, NEDD4, DLGAP4, TNS2, TUBA4B, MOG, SHC4, ZXDC, CBS, VPS9D1, KIF2C, NCK2, LDB3, NFKBIB, PER2, FMNL1, SLC22A23, ANKRD24, SFXN5, GCSAM, ZNF766, SLC6A2, TOGARAM2, PLXNB1, YWHAQ, PHACTR1, ATP6V0C, CTDSPL, MGAT3, MSH4, VAT1L, SPECC1, EXOC6B, CCAR2, PPP1R27, RAPGEF5, GLRX5, MSH5, GABRG3, TKFC, MLNR, COX6B2, VWA5B2, CR2, CERS2, MYO18A, FBXO31, NAV2, RIN1, UFSP1, PITPNM3, TP53INP2, FOXO3, LOC728743, C11orf24, ST3GAL2, PROM1, SLC18A1, DYM, MARK3, TNNT3, GRM2, FAM180B, SLC16A3, NCOR2, LBH, ATN1, RBFOX3, NSG1, HAUS4, BTRC, CMIP, ZNF710, NFYC, LARP1, PRAG1, ORAI2, RHBDL2, PRKAG2, IRS1, RNF207, CNKSR3, IKZF4, MELTF, MON1A, MT3, CCNY, CHRNA3, ARHGAP21, CTBP1, VTI1A, PTK7, ATP2B4, TMEM44, ITPK1, RPH3AL, MBP, CD1C, HSD17B8, DHRS3, DOP1B, RXFP2, CLBA1, HLA-E, C1orf21, TFAP2A, KEAP1, UBTF, GPT, COL25A1, IGDCC3, USHBP1, ASAP2, SSB, KLF9, KCNMA1, MPRIP, ELAVL3, SANBR, SGK1, UNC13D, CYB5R2, GLT1D1, IER3, EBF4, OR5AK2, MLLT1, GPR55, ECI1, CCDC61, XYLT1, TMEM120B, ACADS, WBP1L, TGIF1, S100A11, TEX2, FASTK, EGLN1, STK24, TPM4, ANKFN1, PDLIM2, DLGAP2, PTPRN2, ZNF607, TMEM184B, IGFBP6, IDUA, PKD1, HSF1, RARG, PTBP1, OPCML, GRK2, SPRED2, ATP5MC2, LRRN4CL, CRCT1, CDC42BPB, PHTF2, TICRR, MTHFD2, VIL1, REXO1, RAB34, AMPD3, CRABP2, LMBR1, MTHFD1L, LRP10, FAM43B, LOXHD1, MTX1, ZBTB9, SLC1A5, TTC9C, DEPDC1, IGFBP4, NEK8, GAD2, ERC1, AFF4, KRT77, KIF7, PHGDH, MYH14, PARD6B, DNMT3B, LHFPL2, THRA, CPNE2, MDFIC, NEUROD2, CD9, ARRB1, UBE3D, QPCT, SSBP3, RELT, SZRD1, EPHX1, TACC2, TOM1L2, RASSF1, PCGF3, BRICD5, DIP2C, GAPDH, KLHL10, ESPL1, DDR1, ZNF69, SLC25A37, RBMS1, PSMC3IP, HSD17B12, NEUROG3, AKR1B15, ODAD2, MICOS10, AKAP8L, SH2D3A, LEPROTL1, ELMO1, PRKCQ, ETV4, ZMAT5, APBB2, RGL2, PPP1R9A, COL4A2, NUPR1, MAGEB2, COL26A1, TNXB, MKLN1, SLCO1C1, MYO16, SGF29, ICAM2, INMT, PDE4C, EIF3D, VPS4B, SKI, FAM217B, IFRD2, LAMB1, AKR1A1, CDCA4, ACTMAP, MAGEB6, IRF2BP2, TMEM97, MTLN, TXNDC5, E4F1, C11orf16, CA5A, MAGEB10, PTGDR2, EPHB2, PDLIM1, DST, FXYD1, PIP, GMCL1, ULK2, SIX1, MAP4K4, SPEN, CCDC83, PRKAG3, TRIM10, ACIN1, COASY, SH3BP4

Column: pone.0141294.s006.xlsx-S6_Table-Unnamed_1
Caption: in the identification of 1,602 probes corresponding to 729 unique differentially expressed genes (DEGs) (**S6 Table**)  Differentially expressed genes (DEGs) (n = 729), independent of methylation status, associated with preeclampsia.(XLSX)  Click here for additional data file
Genes (586): HEXA, PARP9, DNAJC15, IGFBP2, TPST1, SMAD4, HNRNPA1, NDP, KLF6, ZNF611, VPS29, H2AC20, FBXO7, H3-3B, COL3A1, FN1, PPIP5K1, DUSP1, YAP1, IFNAR1, CANX, PRKAB2, PARP12, KIFBP, NID1, ANXA1, MSTO1, FOXO1, TUBB4B, SQOR, RHOA, SLC7A8, CD53, HIVEP2, PLXDC2, DDX24, MYO5A, ARRDC3, TMED2, LGR4, PON2, ZNF844, RAB10, SRSF11, MAMDC2, ZNF783, ECM2, ANKRD28, CTSD, LTBP1, RPS27L, ENPP2, UGDH, VIRMA, RTN3, MBNL1, CALU, ABCA8, FLT1, RPL12, RAB18, ALG2, MAGT1, SLC2A3, PROS1, APP, CCNI, SRSF5, CYP51A1, EIF1B, SPTBN1, ITFG1, FGF2, ZNF431, PARM1, DCDC1, RPS28, SERPING1, SYT11, EAF1, XPO1, SAT1, UBC, PEBP1, SERINC1, IFITM3, IGF2R, ARPC2, TNFRSF21, GALNT15, SH3D19, OSMR, TPM1, HSPA13, TIMP2, EPDR1, TM2D1, GREB1, HELZ, CD46, RPL41, ATP2B4, MAL2, HERC4, GREB1L, KANK2, CMPK1, GFPT1, GADD45B, MORF4L2, PTPN13, SPTLC2, PREPL, DNAJC1, CEP44, CNIH1, MAML2, NHLRC3, TAF1D, UBAP1, SCCPDH, INPP4B, RBBP6, TMEM35B, PDLIM1, RCBTB1, FBXW10, NPR3, EMP3, TULP4, MEIS1, CDC50A, ZNF250, VDAC3, SUCO, CTSK, EIF1AY, PPP1R3C, ERO1A, PAMR1, OSTM1, FAM89A, UAP1, RHOQ, ZFAND5, RNF217, HERC6, NDRG1, SLC35F5, LGALS3, FBXL3, TIPARP, FSTL3, PATJ, COL17A1, ZDHHC7, HSP90B1, TCF7L2, TMEM128, PSMD1, FBN1, ERBIN, DDHD1, MTMR12, SARAF, PAPOLA, SPSB1, IGFBP4, TMEM50A, DOCK4, CAPNS1, NRIP1, ACTG1, DSC2, RAB8B, PDS5A, MFAP4, XPOT, SPCS3, VIM, INSR, ASCC3, CDK14, IFIH1, ARRDC4, HSPA5, RIGI, MOSPD2, TMBIM4, PIAS1, CRLF1, MRPS10, ITGA6, CLU, ESYT3, IPMK, PCYOX1, SLC35D1, PRXL2A, SAR1A, FIG4, FOXJ3, STT3A, RTN4, ARCN1, ABHD17B, ERMP1, PTGES3, MTDH, MTHFD1L, ATP5F1B, PGK1, IFI6, GNS, PSENEN, SYTL4, FERMT2, ANXA7, ANTXR1, MYL12A, DDX60L, QSER1, DCPH1, MFGE8, LIMA1, VPS13D, MAPK14, RXFP1, CD55, TUT7, RABGGTB, BACH1, RASA2, ANTXR2, FBXL2, EDNRB, AXL, NID2, H2AC19, SEL1L, TMEM236, PDGFRA, ODC1, COL6A3, NFIL3, APLP2, SNRPN, NPC1, TREM1, CERS6, TWSG1, BHMT2, NCOA7, F3, BZW1, COPA, SACK1B, TMEM263, ERRFI1, FOSL2, CLTRN, MYL9, TIMP3, SPDYA, ARL6IP5, NCK1, BTBD3, OSBPL8, SLC25A46, COPS2, LRRC15, MAP3K2, TXNDC15, ST3GAL5, BOLA2, LNPK, C6orf62, HILPDA, NPEPPS, ARHGAP12, TSKU, CAPN7, REXO2, AKAP13, EMILIN2, ROS1, PAPSS2, SCARA5, CSGALNACT2, PLA2G7, EPYC, ADAMTS1, CTSO, RPL11, ADSS2, ZFYVE28, TIMM23, F8A1, FKBP7, GJA1, SLC49A4, BICC1, WASHC4, SEMA3C, CTNNB1, CDC42, PSMD14, S100A10, BTBD1, YBX3, STARD3NL, CTSL, GNPTAB, LMAN1, SCUBE1, LDHA, FOS, TCIM, PSAP, CD164, TUBA1B, ECE1, IL1R1, UBE2B, PYGL, ATP8A2, EIF3M, BNIP3, IL13RA1, MXRA7, HACD2, ZNF654, SLC71A1, IQGAP1, TPP1, NIPAL2, FMOD, NAP1L1, RPS2, VPS54, SLC37A3, TNFRSF11B, STXBP5, FAP, ZNG1A, P4HA1, AHNAK2, ENO1, LAYN, AMZ2, GLS, SKP2, PDK1, TIMP1, BASP1, ADAM10, DDX60, SHOC2, BSG, PARP4, CLEC2D, AADACL2, ZCRB1, DNAJC3, PLOD2, TCP1, NBPF8, DNAJC10, PACSIN2, IDS, EDEM3, TRPC1, CYP3A5, ATRNL1, NFE2L1, SAMD9, RAB31, ZFP36, TPT1, PCNX1, CEP126, RGS1, TTC8, CALR, QSOX1, SSR3, SLC33A1, UXS1, RABGEF1, TMEM59, TM9SF2, MYDGF, OPTN, SEMA5A, MMP14, CD68, EEF2, MXRA8, SERINC3, FLNA, HNRNPC, IFITM1, RGL1, TGFBR2, TMEM45A, YME1L1, SFT2D1, ZNF708, ALPK2, RCN1, KHDRBS3, BNIP3L, EGLN3, PLSCR1, JUN, FPR3, DEPTOR, SLC7A2, RSPRY1, ADAM9, RDH10, CAMSAP2, TMSB10, SKIC3, CITED2, SLC38A2, PLAA, ABI1, PTBP3, HNRNPU, VPS13A, CPXM1, RNF13, OTULINL, H1-4, SLC2A12, RAB1A, FAR1, PPIP5K2, BIRC7, SOAT1, TM4SF1, CALM2, ATP6V0E1, WSB1, CYBRD1, FBXO9, UBASH3B, CLEC2B, REEP3, SRPK2, ACTA2, DSP, ADNP, RPN1, FCF1, PTTG1IP, GPRC5B, ATP5PD, PAM, DDX5, TXNIP, SCARB2, NUS1, HSPB6, UBE2D3, SPG21, CD74, HLA-E, UTY, HK2, ADGRG2, LPCAT2, PAPPA2, ADAR, CD99, SELENOT, SMOX, CRISPLD2, COL4A5, PRR15, ATP13A3, RAB22A, PLS3, CISD2, HSD11B1, FTH1, MMP2, GPR155, HLA-DQA1, DNASE2, PDCD6IP, BMPR2, SLC5A3, SFPQ, FBXO32, LAMP2, PDPN, CTBS, POLR2A, IGFBP3, SESTD1, MCL1, TUBB, PTPN9, DPYSL2, H2AC6, VCAN, MTR, URB1, CLDND1, CPEB2, ADAMTS5, CSDE1, ABCA1, RND3, SSR1, DST, APCDD1, MAP1B, IGIP, CLMP, NAMPT, WASHC3, JAK1, CHD9, TGFBR1, ANKRD10, SNX33, TAFA4, ITGB1, SPP1, TOMM6, EXT2, BHLHE40, HLA-A, IBTK, IRS2, SERPINE1, RAP1B, TAP1, ETS2, IARS1, IGFBP5, STAT1, SMARCA1, EIF1, PIK3R1, TM9SF3, ZFR, LMBRD2, PNRC1, ADGRD1, YWHAQ, ZMYM2, ST6GALNAC2, PRUNE2, UHMK1, DHRS7, VEGFA, RHOB, MET, FUCA2, STON1-GTF2A1L, SPOCK2, PCNX4, PPA1, EIF2AK2, TUBA1A, FBXL5, PTPRM, PIK3CA, KIF16B, COXFA4L3, COL14A1, MRPS18A, SGK1, USP9Y, GINM1, PLA2R1, ARF4, IL33R, RPN2, MEF2A, LAMC1, WDR75

Column: pone.0141294.s003.xlsx-S3_Table-Unnamed_2
Caption: between CpG methylation level and gene expression level representing functionally-changed differentially methylated probes (fDMPs) (**S3 Table**)  Preeclampsia-associated differentially methylated CpG sites with significant association to gene expression levels (n = 132).(XLSX)  Click here for additional data file
Genes (118): CRISPLD2, UBC, DIDO1, AGTRAP, KLF9, HTR1D, AFF4, NEFH, MYOF, BMAL2, EXOC6B, COL4A1, TMEM132C, WIPF1, SERTAD3, MTHFD2, IGFBP4, LOXL3, TEAD1, ZBTB9, CCNY, ASAP2, FN1, ZNF395, SUSD6, HSD17B8, TRIM10, LDHA, OR1I1, MTHFD1L, PARP9, SLC2A1, DHRS3, YWHAQ, NUPR1, ATP5PD, TBCD, CDA, NISCH, PHTF2, ERRFI1, SKI, SLC35D1, KCNH1, TNPO1, DYM, SEMA4C, ALDH1A3, KRT8, QPCT, NFIL3, FAHD2B, EHD4, CUX1, FAM91A1, KLK10, MARK3, PSMB9, FBXO34, SLC16A3, COL4A2, PCGF3, LMO4, MAP4K4, MAML2, VIT, VWF, TMEM131L, FXYD1, TP53INP2, SPEN, CNDP2, ALOX15B, IER3, RNF213, PDIA5, S100A11, PRKRA, HDAC4, TRAM2, RUNX3, CMIP, IRF2BP2, RAPGEF5, ETS2, PDLIM1, TGIF1, ACHE, C8orf58, PARVA, SH3BP4, CD9, ATP2B4, RYBP, DST, SPRED2, EBF4, MXRA7, CD1C, ZFYVE21, C1orf21, HLA-E, TREM2, PTPN14, LMCD1, MAD2L1, ZNF607, TNFRSF21, GAPDH, EGLN1, TEX2, SLC1A5, ERCC6, KDM4B, RARG, SMAD3, KRTAP13-3, CTBP1

Column: pone.0141294.s001.xlsx-S1_Table-Unnamed_2
Caption: n = 389 identified to be differentially methylated between the preeclamptic and normotensive placentas (**S1 Table**)  Probes (n = 389) located in (or 10 base pairs away from) SNPs associated with preeclampsia.(XLSX)  Click here for additional data file
Genes (234): MMP19, CD68, ZFP36L2, CYP7B1, NINJ2, CAMKK2, EPPK1, ABCC1, PRKAG2, PPP2R1B, ZFAND2B, EML1, LMBR1L, ADARB2, EXT1, KLF3, MBTPS1, CCN1, TEX29, PINK1, ANKRD33B, MC1R, DHX30, NBPF1, PLTP, INF2, CNOT12, NCR3, CA4, GNA12, LRCH1, PALLD, CTNNA3, LOXL1, RIPK4, CHN2, IQSEC3, CMIP, SIL1, MADD, TK1, SOCS3, GNPAT, RAB30, PSMA5, ERCC1, HERPUD1, FOXO3, CCDC106, MIB2, OR10H2, MYO1C, ACAD11, FGR, TMPRSS6, FCGR2B, PXN, ADAM12, KCNMA1, DLC1, CTSZ, UBASH3B, NEDD4, SCGB1A1, WASF2, AP2B1, KRTAP10-1, NFE2, CNOT9, PHETA1, TMCC2, CAMTA1, RBPMS, GNG7, GNPDA1, VAC14, TPO, TSGA13, OCLN, UTRN, TG, TGM1, TAT, NAT14, NRG3, MAL, GCFC2, EDC3, SKI, MPRIP, LSP1, YARS1, MYLK2, TTLL10, SLF2, UBE2L3, ADCY9, HLA-DRB5, CEP63, BTNL2, SGK1, MCF2L, ACTL9, CCDC33, KRTAP7-1, SPRYD4, FGFR1, NHLRC1, INSYN2A, MPHOSPH8, ST14, PEX6, GSG1, ARF6, CD200R1, PRKCE, MUS81, GNB4, NSMAF, FAT1, C10orf67, TSPAN9, KIF1B, RBMS1, EFHB, DHCR24, ATP2C2, AGTRAP, GALK1, ZNF217, PLEKHG6, MPZL1, PTPRN2, PAQR5, PFN1, RAPGEF5, KLK10, PDE3B, UNC119B, SMARCC1, MBNL2, TIMM8B, URB2, ZFYVE1, IFNLR1, ACHE, DCAF8L1, LRRFIP1, ATP11A, PHACTR1, DYRK2, GNL1, FBLN2, PRX, MFSD1, DGLUCY, FIG4, TECPR2, RPTOR, CHRNA6, LDHA, EPS8L2, GALNT18, CDH24, UNK, BRD1, MYOM2, MARK2, LIMCH1, FGF6, KRTAP4-1, AGAP1, SELENON, PLEKHO1, HACL2, THSD4, DOK1, CHLSN, ZFYVE21, BCL7C, UGT1A8, SAA1, TOR3A, EZH2, SCNM1, KLF6, ABLIM2, TTYH2, CTDSPL, NDUFAF3, MRPS7, CYP2S1, RGS17, PSD3, PDZD8, PLS3, PDE2A, PTK7, PTGFRN, GRB10, MLH1, TYW1, CDYL, IFT81, FTH1, PLAU, INPP5A, TSHZ3, ERC1, IER3, COPG2, GRK4, SORBS1, SMAD3, STK25, HBZ, GALNT17, TMEM132E, MEDAG, BRSK2, LRP5, PDZD2, GJB6, LOXL3, SOX13, NELL2, KYAT3, MAD1L1, FRMD4A, LRRFIP2, RBFOX3, ADGRA1, NBPF15, HSD3B2
